Paper: PMC7507429
Gene lists read by software from the paper's tables and supplementary files (Rummagene). Names were converted to human gene symbols, whatever the organism studied; row order is not kept.

Column: MGG3-8-e1377-s001.docx-0-Supplementary_Table_1_Genes_Associated_with_Left_Ventricular_Noncompaction
Caption: mutation presented above, we also analyzed variants in known LVNC or cardiomyopathy genes (Table **S1**)  Table S1  Click here for additional data file
Genes (26): SCN2B, ACTN2, PRDM16, NNT, GBE1, CACNB2, SMAD3, TPM1, KRAS, AARS2, HCCS, SDHD, MYOZ2, RANGRF, KCNE3, MMACHC, PDLIM3, TMEM43, TBX5, COA5, ARFGEF2, JUP, FBN1, MYH7B, DSP, DES

Column: MGG3-8-e1377-s001.docx-0-Supplementary_Table_1_Genes_Associated_with_Left_Ventricular_Noncompaction_1
Caption: mutation presented above, we also analyzed variants in known LVNC or cardiomyopathy genes (Table **S1**)  Table S1  Click here for additional data file
Genes (26): LAMP2, HCN4, NONO, SCN3B, MRPL44, FBN2, RBM20, BAG3, TMEM70, KCNA5, CALR3, PRKAG2, MYPN, TTN, DMD, PKP2, AGK, DTNA, SNTA1, MYL2, ABCC9, SGCD, KCNH2, GJA5, COL4A1, TCAP

Column: MGG3-8-e1377-s001.docx-0-Supplementary_Table_1_Genes_Associated_with_Left_Ventricular_Noncompaction_2
Caption: mutation presented above, we also analyzed variants in known LVNC or cardiomyopathy genes (Table **S1**)  Table S1  Click here for additional data file
Genes (24): RPS7, MYL3, FHL1, PLEC, AKAP9, MYBPC3, DMPK, TFAP2A, TMPO, NOTCH1, COX10, SOS1, TTR, GLA, HEY2, PSEN1, NCOR2, KCND3, KCNJ2, ELN, LDB3, SCN4B, BMPR1A, CAPN3

Column: MGG3-8-e1377-s001.docx-0-Supplementary_Table_1_Genes_Associated_with_Left_Ventricular_Noncompaction_3
Caption: mutation presented above, we also analyzed variants in known LVNC or cardiomyopathy genes (Table **S1**)  Table S1  Click here for additional data file
Genes (26): SIX1, MYLK, KCNJ5, NPPA, TGFB3, COX15, RYR1, ACAD9, HMGCL, DNAJC19, FLNC, TNNC1, LMNA, PLEKHM2, VCL, STARD3, CACNA1B, GPD1L, AMPD1, EMD, MYH11, PSEN2, NEBL, KCNE1, SCN5A, CASQ2

Column: MGG3-8-e1377-s001.docx-0-Supplementary_Table_1_Genes_Associated_with_Left_Ventricular_Noncompaction_4
Caption: mutation presented above, we also analyzed variants in known LVNC or cardiomyopathy genes (Table **S1**)  Table S1  Click here for additional data file
Genes (26): KCNE5, RYR2, XIRP2, TGFBR1, TNNI3, SCO2, EYA1, CSRP3, KCNJ8, SIX5, PLN, PTPN11, ANK2, MYH6, CACNA1C, HADHB, NRAS, GAA, SYNPO2, MYLK2, NEXN, ACTA1, ITGA7, MIB1, DSC2, CAV3

Column: MGG3-8-e1377-s001.docx-0-Supplementary_Table_1_Genes_Associated_with_Left_Ventricular_Noncompaction_5
Caption: mutation presented above, we also analyzed variants in known LVNC or cardiomyopathy genes (Table **S1**)  Table S1  Click here for additional data file
Genes (24): KCNQ1, CACNA2D1, TNNT2, SDHA, PMP22, CNBP, CTNNA3, MYOM1, KCNE2, ACTC1, MYH7, MLYCD, HBB, DSG2, SCN1B, EYA4, JPH2, RAF1, SLC25A4, TGFBR2, ANKRD1, GATA4, OBSCN, NKX2-5
